Gene lists read by software from the paper's tables and supplementary files (Rummagene). Names were converted to human gene symbols, whatever the organism studied; row order is not kept.

Genes (10): MYC, MCL1, KMT2D, H3-3A, CDKN2B, MDM2, SETD2, RB1, CDKN2A, RAC1
Column: 10147_2024_Article_2673.nxml-Table_1-Unnamed_0

Genes (11): KDR, PDGFRA, CDK4, KIT, TP53, RB1, CDKN2A, KRAS, CDKN2B, MDM2, VEGFA
Column: 10147_2024_Article_2673.nxml-Table_4-Unnamed_0

Genes (11): CCNE1, MDM2, VEGFA, RB1, PDGFRA, CCND2, CCND3, CDKN2A, CDK4, TP53, CDKN2B
Column: 10147_2024_Article_2673.nxml-Table_4-Gene_alterations

Genes (10): PTEN, CCND3, CCNE1, CDK4, VEGFA, TP53, RB1, MYC, CDKN2A, CDKN2B
Column: 10147_2024_Article_2673.nxml-Table_6-Unnamed_0

Genes (30): NEGR1, VEGFA, PIAS4, SETD2, CIC, CUL3, AR, TERT, LYN, RECQL4, WNK2, CHD7, ZNF217, CTRC, DUSP4, TEK, CDKN2A, STAG2, ZNRF3, CDKN2B, ASXL2, FUBP1, BCLAF1, LMNA, FLCN, KDM6A, L2HGDH, CCNE1, PHF8, PTPN22
Column: 10147_2024_2673_MOESM1_ESM.xlsx-Supplemental_Table_1-Unnamed_3

Paper: PMC11785636
